Paper: PMC7567543
Gene lists read by software from the paper's tables and supplementary files (Rummagene). Names were converted to human gene symbols, whatever the organism studied; row order is not kept.

Column: ijn-15-7825.nxml--Formulation; ijn-15-7825.nxml--Formulation_Code
Caption: **Table 2**  Physical Evaluation of the Different Prepared VRC-PNsParticle Size (nm)F1F2F3F4F5F6F7F8F9F10F11F12
Genes (10): ATP5PF F10 F11 F12 F2 F3 F5 F7 F8 F9
